Gene lists read by software from the paper's tables and supplementary files (Rummagene). Names were converted to human gene symbols, whatever the organism studied; row order is not kept.

Genes (9): C2, C3, CETP, CFB, CFH, CFI, LIPC, TIMP3, VEGFA
Column: ddr270.nxml--Gene
Caption: In aggregate, the replication data sets consisted of 5640 cases and 52 **1**  Genes associated with AMD in genome-wide meta-analysis and analysis of all samples combinedFRK/COL10A1VEGFAARMS2/HTRA1CFHCFBC3C2TIMP3LIPCCFICETP

Paper: PMC3159552
